Paper: PMC6293320
Source: Rummagene, which extracts columns of genes from supplementary tables. Genes are given as human symbols even where the study used another organism, and not in the table's order.

Column: 41398_2018_325_MOESM1_ESM.docx-1-Baseline
Caption: samples at the University of Minnesota Genomics Center on an Illumina HiSeq2000 at approximately **1**  Supplementary Material
Genes (7): MUC4, ATAD2, RPL11, HNF1B, CCT6A, ERLEC1, NFKB2

Column: 41398_2018_325_MOESM1_ESM.docx-1-DA-Stimulated
Caption: samples at the University of Minnesota Genomics Center on an Illumina HiSeq2000 at approximately **1**  Supplementary Material
Genes (6): MANF, NFKB2, HNF1B, CCNA2, RPL11, DKC1
